Paper: PMC11588353
Source: Rummagene, which extracts columns of genes from supplementary tables. Genes are given as human symbols even where the study used another organism, and not in the table's order.

Column: RCR2-12-e70064.nxml-TABLE_2-Gene
Genes (14): ACVRL1 AQP1 ATP13A3 BMPR1B BMPR2 CAV1 EIF2AK4 ENG GDF2 KCNA5 KCNK3 SMAD9 SOX17 TBX4
